Paper: PMC10794415
Gene lists read by software from the paper's tables and supplementary files (Rummagene). Names were converted to human gene symbols, whatever the organism studied; row order is not kept.

Column: 41598_2023_Article_50910.nxml-Table_5-Unnamed_0; 41598_2023_Article_50910.nxml-Table_6-Unnamed_0
Genes (10): F9, ATP5PF, F12, F7, F5, F3, F2, F11, F10, F8
